Gene lists read by software from the paper's tables and supplementary files (Rummagene). Names were converted to human gene symbols, whatever the organism studied; row order is not kept.

Genes (5): VCL, TAGLN, FLNA, ACTA2, DMD
Column: 12920_2024_Article_1815.nxml-Table_1-name

Paper: PMC10826019
